Paper: PMC4338251
Source: Rummagene, which extracts columns of genes from supplementary tables. Genes are given as human symbols even where the study used another organism, and not in the table's order.

Column: pone.0118453.s016.xlsx-Table_S3-Tables_S3_Differential_expression_analysis_of_tumor_suppressor_genes_and_transcription_regulators_that_showed_promoter_HMR_expansion_or_contraction
Caption: HMRs in BT089 we identified 27 tumor suppressor genes (TSGs) and 304 transcription regulators (**S3 Table**)  Differential expression analysis of tumor suppressor genes and transcription regulators that showed promoter HMR expansion or contraction.(XLSX)  Click here for additional data file
Genes (327): ZNF24, SMARCA2, GTF2IRD1, HOXA4, MTF2, PRDM1, RFXAP, ZBTB48, RBM39, EGR1, GTF2H1, TCERG1, ZNF90, PRDM8, NEO1, ZNF35, ELK3, ZNF93, SALL2, ZNF83, SUPT16H, HLF, SMARCA5, SMAD1, PPARGC1A, MXI1, SMARCD2, TRRAP, TP53, APC, KAT2B, HCFC2, ZFPM2, HDAC11, SP2, ASCC1, SCML2, SMARCD1, MAFK, MED23, NLRC5, MEF2B, IKZF2, MYCBP, MAX, CUX1, ZDHHC13, HMG20A, SFRP4, PHC3, DSC3, ST14, HIF1A, PHB2, ZHX3, ZNF85, CBFA2T3, IRF2, RASSF4, EGR3, IRF6, ZKSCAN7, KLF11, POU2AF1, CTBP2, TGFB1I1, SMAD5, NFE2L3, LHX6, PRRX2, CAND2, BTF3, IRF5, TRIM16, RNF2, ZSCAN16, NFAT5, ZNF483, CRTC1, PLAG1, MESP2, SCMH1, ASB3, ZNF33A, PBX3, PSMG4, AJUBA, PDLIM1, SAP30BP, SIX2, ZMYND8, RNF14, MLLT10, HOPX, MSX1, TEAD4, ANKIB1, DLC1, ZNF281, TFAM, MED14, FOXJ2, STAT5A, BATF3, CERS6, KLF5, KCTD1, ANKRD10, ZNF256, ZNFX1, BMI1, ZNF668, ABTB3, MITF, HMGN1, ETS1, PER2, ARB2A, CLPB, CD82, ZNF354A, MED17, NFIX, NKX3-1, RUNX1T1, PLAGL2, TRIM22, HOXA1, TAF13, CNTRL, TBX1, MDM2, PHTF1, HOXB4, TP53BP1, PHC1, THAP7, ZNF197, POU2F2, GLI3, TAF1B, KCNIP3, MMS19, NACA, ANKRD52, ZNF33B, ZKSCAN5, UBE2V1, PKNOX1, MTERF2, STAT3, ZKSCAN1, ELL2, TLE2, URI1, GTF3C6, TAF12, TCF12, HIVEP3, ABI3, YWHAB, WNT5A, POLR2J3, CCNT2, NCOA2, MEF2D, ZNF675, GTF2B, SATB1, ETV3, HDAC2, PRDM2, MLXIPL, ANKRD49, H2AX, FOXP1, PRDM4, BDP1, ZNF136, FAS, ZNF444, NFATC1, E2F6, CEBPB, SS18, UBP1, GLI2, MED27, HSF2, POLR1H, TLE1, CBX5, IRF2BP1, ANKRD42, DEPDC1, MYCL, GABPB1, SKP1, ZFX, BRD7, ATF7IP, CERS4, SREBF2, ZKSCAN2, SRA1, HOXD9, ELL3, SP1, NEGR1, SMARCC1, ZNF148, CREM, JMY, POLR3E, DR1, NFKB1, LDB1, STAT6, SOX17, TEF, MYEF2, ZNF217, ETV1, TRIM25, TFB1M, RFX3, DKK1, IRF1, NCOA4, MAGED1, ZNF18, RASSF1, TAF9, ZFP91, ZNF253, ZNF154, MED1, ELF2, CYLD, NOTCH4, CBFA2T2, REL, MED12, PSMD10, SMAD3, HOMEZ, ETV4, BUD31, ZNF213, SERTAD2, TAF7, ING4, ZC3H8, EGR2, MTERF1, YBX3, MTDH, POLR2J2, PIAS1, CXCL14, NOSTRIN, ST7L, REST, ANKRA2, GAS7, RNF4, TET2, SBNO2, MED16, SLF1, ID1, NOTCH2, EID1, FOXN3, HMGB2, RNF43, PML, TSG101, ZNF134, ZNF211, HDAC9, IKZF3, MPHOSPH8, DMTF1, HEY2, TRIM33, ATF2, TEAD1, CNOT8, TONSL, MGA, MEN1, ZNF92, ZNF488, TFDP2, LYL1, ZNF274, TRPS1, IFI16, ZNF397, NFXL1, CCAR1, ZSCAN31, NFIC, TRIM27, ZKSCAN8, PA2G4, RBFOX2, SREBF1, RASSF5, PEX14, ZNF496, PIR, EPHB3, CREB3L4, SP100, CADM3, SOX8, MYCN, SUB1, PDGFRL, GTF3C1, SOX18, GRHL1, KHDRBS1, ETS2, TUSC2

Column: pone.0118453.s023.xlsx-Table_S10-Tables_S10_List_of_genes_located_on_the_X_chromosome_that_had_hypomethylated_promoters_and_were_overexpressed_in_the_TCGA_BRCA_samples
Caption: expression as compared with patients with relatively normal promoter methylation (t-test p-value < 0.01; **S10 Table**)  List of genes located on the X chromosome that had hypomethylated promoters and were overexpressed in the TCGA BRCA samples.(XLSX)  Click here for additional data file
Genes (27): RPL39, HAUS7, MED12, IDH3G, ZC4H2, SMS, SLC25A14, FANCB, SEPTIN6, KRABD4, EBP, TIMM8A, RPL36A, HTATSF1, UPF3B, PSMD10, UXT, RTL8A, RPL10, HPRT1, MOSPD1, MSL3, SLC10A3, MTCP1, MORF4L2, RBMX2, SLC9A6

Column: pone.0118453.s022.xlsx-Table_S9-Tables_S9_List_of_genes_located_on_the_X_chromosome_that_had_hypomethylated_promoters_and_were_overexpressed_in_MCF7_and_HCC1954
Caption: 54 X-linked genes. Among these, 15 genes have been previously reported as XCI escapees (**S9 Table**)  List of genes located on the X chromosome that had hypomethylated promoters and were overexpressed in MCF7 and HCC1954.(XLSX)  Click here for additional data file
Genes (54): ZDHHC9, NXT2, OCRL, RPL10, YIPF6, BRWD3, BCAP31, FAM199X, IL13RA1, BCOR, OPHN1, UTP14A, AIFM1, HUWE1, ATRX, SYTL5, MAP7D3, TMEM187, XIAP, CUL4B, ZNF630, UBL4A, G6PD, RTL8B, ATP6AP1, BRCC3, ERCC6L, AR, PRDX4, PABIR2, MSL3, C1GALT1C1, TBC1D8B, TIMM8A, MMGT1, CENPI, MID1IP1, HMGB3, ZBTB33, NALF2, SLC35A2, FANCB, PDK3, SYTL4, MID2, HTATSF1, LAGE3, RTL8A, THOC2, PHKA1, ARMCX6, KIF4A, SCML2, SH3KBP1
